Paper: PMC6260243
Source: Rummagene, which extracts columns of genes from supplementary tables. Genes are given as human symbols even where the study used another organism, and not in the table's order.

Column: main.nxml---_vs_IL6
Caption: change in gene expression was used as the experimental cut-off value for implying significance (**Table 3**)  Up- and down-regulated mRNA profiling in HGFs treated with IL-6 and (+)-terreinFold RegulationVEGFABDNFDKK1BMP1ERAP1CSF1FGF1OSGIN1BMP4LIFGDNFHBEGF
Genes (12): GDNF, VEGFA, HBEGF, FGF1, CSF1, ERAP1, OSGIN1, BMP4, DKK1, BDNF, LIF, BMP1
